Source: Rummagene, which extracts columns of genes from supplementary tables. Genes are given as human symbols even where the study used another organism, and not in the table's order.

Genes (21): IRF5, CD8A, VSIG4, CD8B, CD4, CCR7, NOS2, NRP1, PTGS2, ITGAX, HLA-DRA, CEACAM8, HLA-DPA1, HLA-DPB1, MS4A4A, HLA-DQB1, CD1C, CD19, ITGAM, CD79A, CD163
Column: main.nxml-Table_1-Marker_gene

Paper: PMC10844751
